Gene lists read by software from the paper's tables and supplementary files (Rummagene). Names were converted to human gene symbols, whatever the organism studied; row order is not kept.

Genes (40): ABCB10, ABCC4, ABTB1, ACSL1, ADIPOR1, ALAS2, ANKH, AP3M2, AQP3, ARHGAP17, ARHGAP24, ARIH2, ASGR2, ATP2C1, BTNL8, CCL4L2, CD247, CD40LG, CD8A, CD93, CHST12, CPNE8, CTSB, FCGR2B, FCRL3, FRAT2, FUT8, GMFG, ISCA1, LGALS3, LRRFIP2, MAP2K3, MIPEP, NAP1L4, PISD, SLC11A2, SLC36A1, STXBP5, SUPT3H, TTYH2
Column: 12974_2019_1433_MOESM2_ESM.xlsx-ST3_HyperGeoTest-Unnamed_5
Caption: Subjects’ demographic and clinical characteristics are listed in Additional file **2**  Table S1. Subjects' demographic information and clinical characteristics. Table S2. List of all 21,175 genes and their respective modules. Table S3. Hypergeometric probability testing for all p(Dx) < 0.05 modules to all cell-types studied in this document. Table S4. List of the top 5% of the most interconnected genes (based on intramodular connectivity - kIN) within each module. Green-highlighted genes are amongst the top 1%. Table S5. IPA canonical pathways for only the hubs within modules with p(Dx) < 0.05. Pathways in peach color are significant following Benjamini-Hochberg (B-H) correction. Pathways in tan color - only following Fisher’s test. Table S6. p-values for each module with respect to diagnosis (A) and time since event (B). Table S7. IPA canonical pathways for all genes within modules that showed p(Dx) < 0.05. Pathways in peach color are significant following Benjamini-Hochberg correction. Pathways in tan color - only following Fisher’s test. Table S8. DAVID Gene Ontology results for all modules that showed p(Dx) < 0.05. Pathways in peach color are significant following Benjamini-Hochberg correction. Pathways in tan color - only following Fisher’s test. Table S9. List of differentially expressed genes (DEGs) and their respective fold-changes for genes amongst the 21,175 gene list (A). List of hub genes from the 1225 DEGs identified and their respective modules (B). IPA canonical pathways of only the list of 1225 DEGs (C). Cell-type involvement on all 1225 DEGs from this study (D). Cell-type involvement on only hub genes within the 1225 DEGs from this study (E). List of DEGs from this study that overlapped with the DEGs identified in Carmichael, et al. [15] (F). Cell-type enrichment on 46 DEGs that overlapped between this study and Carmichael’s study [15] (G). IPA canonical pathways of only the 46 DEGs that overlapped between this study and Carmichael’s study [15] (H). (XLSX 756 kb)

Genes (27): ACOX1, ADM, ALAD, ANK1, AQR, CAMK4, CCNDBP1, CCR2, DPP4, FCMR, FGFBP2, GGA2, IL4R, ITM2B, LAT, MS4A6A, PHOSPHO1, PHTF1, PRF1, RAP1A, RSU1, SIRPB2, SLC24A4, SNX25, STX2, TSLIG3A, UROS
Column: 12974_2019_1433_MOESM2_ESM.xlsx-ST3_HyperGeoTest-Unnamed_6

Genes (19): ADAM8, ALPL, BLVRB, CA1, CASK, CD14, CD2, CDIPT, FAM3C, GNLY, ITPR1, KIF2A, LNPEP, PLA2G4A, PRKACB, RGS2, SNCA, UBE2J1, YPEL3
Column: 12974_2019_1433_MOESM2_ESM.xlsx-ST3_HyperGeoTest-Unnamed_7

Genes (17): ADGRG1, ALOX5AP, ANKRD22, BSG, CA2, CD163, CD28, CXCR3, GABARAPL2, ITM2C, MNDA, PSTPIP2, SDCBP, SLC30A5, SLC37A1, ST6GAL1, ZER1
Column: 12974_2019_1433_MOESM2_ESM.xlsx-ST3_HyperGeoTest-Unnamed_8

Genes (12): ANKRD13D, ANXA3, CAPRIN2, CD3E, CES1, EOMES, EPB42, GZMB, OSBPL8, PINK1, QRSL1, TTC27
Column: 12974_2019_1433_MOESM2_ESM.xlsx-ST3_HyperGeoTest-Unnamed_9

Genes (11): ANP32A, APBB1IP, CD3G, CYP1B1, DNAJA4, FRMD4A, GZMM, IL2RB, RALBP1, RAPGEF6, RNGTT
Column: 12974_2019_1433_MOESM2_ESM.xlsx-ST3_HyperGeoTest-Unnamed_10

Genes (11): ANPEP, AQP9, CD5, DPYD, E2F4, HK1, IL2RB, KLRD1, RASSF3, RMND5A, SP140
Column: 12974_2019_1433_MOESM2_ESM.xlsx-ST3_HyperGeoTest-Unnamed_11

Genes (11): ANXA11, ARG1, CD6, ELL2, EMILIN2, HPS1, KLRF1, NFATC3, TCP11L2, TRERF1, UVRAG
Column: 12974_2019_1433_MOESM2_ESM.xlsx-ST3_HyperGeoTest-Unnamed_12

Genes (9): ARFIP1, B4GALT5, CDR2, ERMAP, EXT1, KLF1, NUP210, UBAP1, UBE2B
Column: 12974_2019_1433_MOESM2_ESM.xlsx-ST3_HyperGeoTest-Unnamed_13

Genes (8): ARHGAP26, BASP1, CHD3, FBXO7, MYL4, OTULINL, SMARCC2, WDR26
Column: 12974_2019_1433_MOESM2_ESM.xlsx-ST3_HyperGeoTest-Unnamed_14

Genes (8): ARHGAP9, BAZ1A, DDX24, FECH, GAS7, OSBP2, SMC5, ZRANB1
Column: 12974_2019_1433_MOESM2_ESM.xlsx-ST3_HyperGeoTest-Unnamed_15

Genes (7): BAZ2B, BCL2A1, DGKA, GLRX5, PLEK2, SHTN1, STK39
Column: 12974_2019_1433_MOESM2_ESM.xlsx-ST3_HyperGeoTest-Unnamed_16

Genes (7): BCL10, BCL6, DPP4, GYPA, NLRP3, PRDX2, TGFBR3
Column: 12974_2019_1433_MOESM2_ESM.xlsx-ST3_HyperGeoTest-Unnamed_17

Genes (6): BCL3, BMX, EVL, GYPB, RNF123, SLC36A4
Column: 12974_2019_1433_MOESM2_ESM.xlsx-ST3_HyperGeoTest-Unnamed_18

Genes (6): BEST1, FLT3LG, GYPC, HAPSTR1, SELENBP1, SMPDL3A
Column: 12974_2019_1433_MOESM2_ESM.xlsx-ST3_HyperGeoTest-Unnamed_19

Genes (6): C5AR1, CA4, FYN, HAGH, SLC25A39, STAB1
Column: 12974_2019_1433_MOESM2_ESM.xlsx-ST3_HyperGeoTest-Unnamed_20

Genes (6): CANT1, CASP5, GATA3, HBQ1, SLC2A1, TBC1D2
Column: 12974_2019_1433_MOESM2_ESM.xlsx-ST3_HyperGeoTest-Unnamed_21

Genes (6): CARD8, CCR1, IL6ST, PIK3R2, SLC38A5, TBC1D8
Column: 12974_2019_1433_MOESM2_ESM.xlsx-ST3_HyperGeoTest-Unnamed_22

Genes (6): CCNJL, CD55, ILF3, REXO2, SLC4A1, VCAN
Column: 12974_2019_1433_MOESM2_ESM.xlsx-ST3_HyperGeoTest-Unnamed_23

Genes (5): CCPG1, CDKN2D, INPP4B, SLC43A1, SLC6A8
Column: 12974_2019_1433_MOESM2_ESM.xlsx-ST3_HyperGeoTest-Unnamed_24

Genes (5): CDS2, CEBPB, ITK, SPTB, TFRC
Column: 12974_2019_1433_MOESM2_ESM.xlsx-ST3_HyperGeoTest-Unnamed_26

Genes (5): CEACAM3, CHSY1, KCNA3, TMEM63B, TSPAN5
Column: 12974_2019_1433_MOESM2_ESM.xlsx-ST3_HyperGeoTest-Unnamed_27

Genes (5): CFLAR, CKLF, LAT, TMOD1, TUBB2B
Column: 12974_2019_1433_MOESM2_ESM.xlsx-ST3_HyperGeoTest-Unnamed_28

Genes (788): AAAS, AAK1, AARS1, ABCA5, ABCB1, ABCF2, ABLIM1, ACAP2, ACOX1, ACP1, ACSL1, ACSL3, ACSL4, ADAM17, ADAM19, ADAM8, ADAM9, ADAT1, ADGRE2, ADGRG3, AGFG1, AGO4, AGTPBP1, AIDA, AKIRIN2, ALDH18A1, ALDOC, ALOX5, ALPL, ANAPC1, ANKH, ANKRD36, ANKRD36B, ANKRD36C, ANO10, ANP32B, ANP32D, ANXA3, AP2B1, AP2M1, APAF1, APBB1IP, APEH, APMAP, APOBEC3C, APOL3, AQP9, ARAP1, ARHGAP26, ARHGEF3, ARHGEF40, ARID5A, ARL11, ARL4C, ASB6, ASCC3, ASF1A, ASGR2, ASPH, ATF7IP2, ATG5, ATM, ATP11A, ATP11B, ATP6V1C1, ATP8B2, ATP9A, ATP9B, ATR, ATXN7L3, AUH, B3GNT2, B3GNT5, B4GALT5, BACH1, BASP1, BAZ1A, BBS9, BBX, BCL10, BCL2A1, BCL6, BCLAF3, BLTP3B, BMI1, BMX, BNIP2, BNIP3, BROX, BST1, BTN3A3, BUB3, C2orf42, C9orf43, CA4, CAB39, CAMK4, CAMKK2, CASD1, CASP4, CASP5, CBLB, CCDC14, CCL5, CCND2, CCPG1, CD163, CD2, CD226, CD27, CD28, CD2AP, CD3E, CD3G, CD40LG, CD47, CD55, CD58, CD59, CD82, CD96, CDC14A, CDC16, CDC42EP3, CDC42SE2, CDC50A, CDKAL1, CDKL1, CEACAM1, CEBPB, CEMIP2, CEP192, CFLAR, CGAS, CHIC2, CHMP2B, CHMP7, CHSY1, CKAP4, CLCC1, CLCN3, CLEC2D, CLEC4D, CLIP1, CMPK1, CMTM6, CNEP1R1, CNOT6L, CNST, COG1, COG2, COP1, COPZ1, CPD, CPEB4, CR1, CR1L, CREBL2, CSDE1, CSGALNACT2, CSNK2A1, CSNK2A3, CUL4A, CUX1, CYB5R4, CYP1B1, CYRIB, CYSTM1, CYTH4, DCAF17, DCK, DCP2, DDB1, DDHD1, DDX47, DENND2D, DENND5A, DET1, DGAT2, DGKA, DHRS13, DHRS3, DIS3L2, DISC1, DLG1, DMTF1, DMXL2, DNAJC3, DOCK10, DOCK9, DOK3, DOP1A, DPP4, DPY19L3, DPYD, DSC2, DYSF, E2F3, ECE1, ECT2, EEF2, EGLN1, EHBP1L1, EI24, EIF3B, EIF4E3, ELK4, ELP2, ELP3, EMILIN2, EML1, ENTPD1, ERAP1, ERG28, ERLIN1, ETS1, ETS2, EVL, EXOC2, EXOC6, EXT1, EXTL3, F5, FAM117A, FAM217B, FAM53C, FAM8A1, FAR1, FBXL5, FBXO25, FBXW4, FCAR, FCGR1A, FCGR2A, FFAR2, FGD4, FIP1L1, FKBP5, FLOT2, FMC1-LUC7L2, FNDC3B, FOS, FOSL2, FPR2, FRA10AC1, FRAT1, FRAT2, FUBP1, FUBP3, FUT7, FUT8, G3BP1, G3BP2, GADD45A, GALNT14, GART, GAS7, GBP4, GCA, GFPT1, GFUS, GK, GK3, GLS, GLT1D1, GMIP, GNA15, GNAI3, GNAQ, GNAT2, GNB2, GNG10, GNS, GOSR1, GPATCH1, GPATCH8, GPHRB, GPR141, GPR160, GPR174, GPR27, GPR50, GPS1, GRAMD1A, GRAP2, GRB2, GYG1, H3C10, HADH, HAPSTR1, HARS1, HAUS4, HAUS6, HCK, HDAC4, HDLBP, HERC1, HIPK3, HK3, HLX, HMGB1, HNRNPA1, HNRNPDL, HNRNPH1, HP1BP3, HRH2, HSDL2, HSP90AB1, HYCC2, HYOU1, IARS1, IDI1, IFNAR1, IFNGR1, IFNGR2, IKZF3, IL13RA1, IL18R1, IL18RAP, IL1R1, IL1R2, IL1RAP, IL4R, IL7R, ILF3, IMPDH1, INPP4B, INPP5K, INTS9, IPMK, IPO5, IQGAP1, IRAG1, IRAK3, IRAK4, ISCU, ISOC1, ITK, ITPRID2, ITPRIP, JAK2, JAK3, JUNB, KARS1, KAT6A, KAT6B, KBTBD2, KCNJ2, KDM1A, KIF13A, KIF1B, KIF2A, KIF3C, KIF5B, KIFAP3, KLHL2, KLHL20, KLRB1, KMT2A, KNTC1, KPNB1, KREMEN1, KRTCAP2, LAMP2, LARP1, LARS1, LAX1, LBH, LCK, LDHB, LDLRAP1, LILRA5, LILRA6, LILRB3, LIMK2, LIN7A, LITAF, LMAN1, LMNB1, LPGAT1, LPIN1, LPXN, LRBA, LRG1, LRIG1, LRRFIP2, LTBR, LYN, MAEA, MAK, MAL, MAN1A1, MAN2A1, MAP2K5, MAP2K6, MAP3K3, MAP3K5, MAP4K4, MAP4K5, MAPK14, MARCHF5, MARCHF7, MAT2B, MBOAT2, MBTPS1, MCEMP1, MCL1, MCM3, MCPH1, MCTP1, MCTP2, MCTS1, MDFIC, MEF2A, MEGF9, MERTK, MFSD8, MGAM, MGAT5, MIDN, MKNK1, MLLT1, MLLT10, MMP25, MORC2, MPHOSPH9, MPZL3, MRPS27, MRRF, MSL1, MSL3, MTERF4, MTHFS, MTMR3, MTMR6, MTR, NABP1, NAIP, NAMPT, NAP1L4, NBAS, NBEAL2, NCAPD3, NCOR2, NDEL1, NDUFA10, NEK1, NELL2, NFATC2, NFATC3, NFIL3, NFKBIZ, NGRN, NIBAN1, NIPAL3, NKTR, NLRC4, NLRP12, NMT2, NPAT, NPIPB5, NPM1, NT5C2, NUCLEOLIN, NUMB, OARD1, OGFOD1, OMA1, OPTN, ORC5, ORM2, OSBPL11, OSBPL1A, OSBPL8, OSGIN2, OTUD4, OTULINL, OXCT1, OXNAD1, PA2G4, PABPC1, PABPC3, PABPC4, PACSIN2, PARN, PARP15, PCGF5, PCID2, PCNX2, PCNX4, PDCD11, PDE7A, PDZD8, PELI1, PEX1, PFKFB3, PFKFB4, PGRMC2, PGS1, PHC2, PHF14, PHTF1, PICALM, PIK3AP1, PIK3R1, PJA2, PLB1, PLEKHF2, PLK3, PLSCR1, PLXNC1, POLA1, POLH, POR, POU6F1, PPIAL4C, PPIH, PPP1R12A, PPP3CA, PPP3CC, PPP4R1, PPP4R2, PRDM5, PREX1, PRIM1, PRKCH, PRKCQ, PROK2, PSIP1, PTEN, PTPN12, PTPN4, PTPRJ, PXN, PYGL, PYGM, RAB1A, RAB27A, RAB5IF, RAD23B, RALB, RALGAPA2, RALGDS, RARA, RASGRF2, RASGRP1, RASSF2, RASSF3, RB1CC1, RBBP7, RBL1, RBM19, RBM47, RBMS1, RBP7, RBPJ, RCOR3, RGS2, RHOH, RIPOR2, RIT1, RMDN3, RNASEL, RNF13, RNF141, RNF145, RNF146, RNF149, RNF24, ROCK1, ROPN1L, RORA, RP2, RPA1, RPE, RPL10, RPL12, RPL14, RPL38, RPS2, RPS4X, RPS6KA3, RRM1, RSU1, RTN3, RTTN, S100A9, SAMD8, SAMSN1, SART3, SATB1, SBNO2, SCFD2, SCO1, SDCBP, SDE2, SEMA4B, SEPTIN1, SEPTIN11, SEPTIN6, SERPINB1, SESN3, SETDB2, SF3A2, SF3B3, SFMBT1, SFMBT2, SH2D2A, SH3GLB1, SHOC2, SIDT1, SIGLEC9, SIPA1L2, SIRPA, SIT1, SKAP1, SKAP2, SKIC3, SKIL, SLA, SLAMF1, SLAMF6, SLC12A9, SLC22A15, SLC25A38, SLC26A8, SLC2A14, SLC2A3, SLC30A5, SLC31A2, SLC36A4, SLC37A3, SLC38A1, SLC38A2, SLC38A5, SLC39A1, SLC4A7, SLC9D1, SLFN12L, SLFN5, SMAP2, SNRPD3, SNX10, SNX13, SOD2, SORL1, SORT1, SOS2, SPATA13, SPI1, SPOCK2, SPOPL, SPTLC2, SQOR, SQSTM1, SRPK1, SRSF11, SSBP2, ST13, ST3GAL1, ST3GAL2, ST3GAL4, ST6GAL1, ST8SIA4, STAB1, STAG2, STAT4, STAT5B, STEAP4, STK17B, STK3, STK38L, STT3A, STX12, STX17, STX3, STXBP2, SULT1B1, SVIP, TAPBPL, TARS1, TARS3, TASOR2, TBC1D14, TBC1D31, TBC1D8, TBCK, TC2N, TCEA1, TCTN3, TDP1, TECPR2, TESPA1, TFDP2, TFE3, TGFBR1, THADA, THEM4, THEMIS, TIMM23, TIPARP, TLE5, TLR1, TLR2, TLR4, TLR5, TLR8, TLX3, TMA7, TMEM156, TMEM245, TMEM260, TMEM33, TMEM50B, TMPRSS7, TNFRSF10C, TNFSF10, TNFSF13B, TNIK, TNRC6A, TP53I11, TPD52L2, TPP2, TRAF3, TRAF5, TRIB1, TRIM25, TRIQK, TRPS1, TSC1, TSPYL1, TTC3, TTC39C, TXNRD1, UBASH3A, UBE2D1, UBE2J1, UBE2R2, UBE2W, UBE3B, UBR1, UBXN2B, UGCG, UPP1, USP11, USP14, USP24, USP37, USPL1, UTP4, VAPA, VASP, VAV3, VCAN, VMP1, VNN2, VPS13A, VPS9D1, VSIG1, WBP11, WDFY3, WDR33, WDR59, WDR7, WNT5B, WSB1, WWP1, XPO1, XPO6, YIPF1, YLPM1, ZAP70, ZBTB20, ZC3H14, ZC3H6, ZFYVE16, ZMAT1, ZMYND11, ZMYND8, ZNF106, ZNF195, ZNF236, ZNF281, ZNF438, ZNF608, ZNF664, ZNF8, ZZZ3
Column: 12974_2019_1433_MOESM2_ESM.xlsx-ST9_DEGs-Supplementary_Table_9_Differentially_Expressed_Genes

Paper: PMC6399982
